Paper: PMC8071228
Source: Rummagene, which extracts columns of genes from supplementary tables. Genes are given as human symbols even where the study used another organism, and not in the table's order.

Column: nutrients-13-01305.nxml--Gene
Caption: Life Technologies Europe, Bleiswijk, The Netherlands. The genes and nucleotide sequences are listed in **Table 1**  Primer sequences used in quantitative polymerase chain reaction (qPCR) reactionsGAPDHCyclophilinRPLP0TNF-αIL-6IL-10NOS2CCL-2
Genes (5): GAPDH, IL6, RPLP0, NOS2, IL10
